Gene lists read by software from the paper's tables and supplementary files (Rummagene). Names were converted to human gene symbols, whatever the organism studied; row order is not kept.

Genes (6): GPC3 GUCY2C ERBB2 MUC1 CD276 ICAM1
Column: 12967_2024_Article_5903.nxml-Table_1-Target

Paper: PMC11603843
